Paper: PMC11452804
Gene lists read by software from the paper's tables and supplementary files (Rummagene). Names were converted to human gene symbols, whatever the organism studied; row order is not kept.

Column: MDC3-11-1163-s001.pdf-0-ACTC1
Genes (12): CLN3 KCNQ1 SNCB BMP2 DNAJC12 FNIP1 PTCH2 MYBPC3 HLA-DRB1 VPS13A PDCD1 TP53

Column: MDC3-11-1163-s001.pdf-0-ADH1C
Genes (12): SPTBN4 COL1A1 HPSE2 VPS13C PTH NDUFAF1 PDE8B DNAJC6 TPH2 GAA BRAF LAMP2

Column: MDC3-11-1163-s001.pdf-0-AIP
Genes (12): STK11 GATA3 TRPM4 VPS35 PTPN22 NDUFS4 DRD3 BRCA2 COL1A2 LDB3 PDLIM4 HTR2A

Column: MDC3-11-1163-s001.pdf-0-APP
Genes (12): LRP5 C9orf72 DTNA HTRA2 PTS SUFU COQ2 TRPM7 VPS41 NFKBIL1 PINK1 GBA1

Column: MDC3-11-1163-s001.pdf-0-ARX
Genes (11): EIF4G1 GCH1 SYNJ1 HTT LRRK2 PLA2G6 CALCR CSF1R NOS3 RAB39B TSC1

Column: MDC3-11-1163-s001.pdf-0-ATP13A2
Genes (11): CAV3 MAPT TSC2 GIGYF2 RAD50 CTNNB1 ERBB2 PLAU TBP IDH1 NOTCH3

Column: MDC3-11-1163-s001.pdf-0-ATPAF2
Genes (11): TBX3 MPO GLUD2 SCN5A NPC1 CYP2D6 UBA1 PLN ERBB3 IFNG CD244

Column: MDC3-11-1163-s001.pdf-0-ATXN2
Genes (11): PANK2 TCAP GRN FBXO7 SLC22A4 CHCHD2 ELP1 PRKAG2 UCHL1 MRPS14 DCTN1

Column: MDC3-11-1163-s001.pdf-0-ATXN3
Genes (11): WHRN SMPD1 FKBP5 MTFMT CHMP2B TNFRSF10B PSAP PRKN UQCRC1 IL10 HFE

Column: MDC3-11-1163-s001.pdf-0-ATXN8OS
Genes (11): HLA-DQB1 FMR1 MTO1 DHX37 SNCA VCP PARK7 PSEN1 ING1 CIITA TNNI3

Column: MDC3-11-1163-s001.pdf-1-AAAS
Genes (15): ADAMTSL2 COA8 ACTA1 ARNT2 ALDH7A1 AGO2 ACBD5 ALG9 AP4E1 ANO10 AIMP1 ABCD4 AMPD2 ARHGDIA ADNP

Column: MDC3-11-1163-s001.pdf-1-AARS
Genes (15): APP ALKBH8 AIMP2 ABHD12 ADAR ANTXR1 AGPAT2 ACD AP4M1 AMT ALDOA ADPRS ARSA ACTA2 ARHGEF2

Column: MDC3-11-1163-s001.pdf-1-AASS
Genes (15): ABHD5 ALMS1 ADSL AGPS AP4S1 APTX ACTB ACE ARSB ADARB1 ALDOB AK1 ARHGEF9 ANAPC1 AP1B1

Column: MDC3-11-1163-s001.pdf-1-ABAT
Genes (15): AKT1 ALS2 AP5Z1 AQP2 ABL1 AFF2 ACER3 ALG1 ARSL ARID1A AGT AP1G1 ACTG1 ADAT3 ANAPC7

Column: MDC3-11-1163-s001.pdf-1-ABCA1
Genes (15): AFF3 AR ANK1 AP1S1 COQ8A ALX1 AKT3 ALG11 APC AGTPBP1 ARID1B ARV1 ACTL6B ACO2 ACAD8

Column: MDC3-11-1163-s001.pdf-1-ABCA2
Genes (15): ARID2 ALG13 AGTR1 AP1S2 AFF4 ACVR1 ACAD9 ACOX1 ARCN1 ALX3 ARX ADCY3 APC2 ALDH18A1 ANK3

Column: MDC3-11-1163-s001.pdf-1-ABCA5
Genes (15): ANKH ACOX2 ARL13B ALX4 AP2M1 ALDH3A2 AFG3L2 ALG14 NAXE ADCY5 ASAH1 ACADM ARF1 ACY1 AHDC1

Column: MDC3-11-1163-s001.pdf-1-ABCA7
Genes (15): ADAM22 APOB AMACR ACADS ARFGEF2 ALDH4A1 ASCC1 AHI1 AGA ADD3 AP3B1 ALG2 ANKLE2 ACP5 ARL3

Column: MDC3-11-1163-s001.pdf-1-ABCC8
Genes (15): ALDH5A1 ARL6 AGBL5 AP3B2 ADAMTS10 ANKRD11 APOC2 ACADSB ACSF3 AMER1 AHSG ADH5 ARG1 ALG3 ASH1L

Column: MDC3-11-1163-s001.pdf-1-ABCC9
Genes (15): ADAMTS3 ANKRD17 ALG6 ADK AP4B1 AMMECR1 AGK ARMC9 ASL ALDH6A1 ACAT1 ACSL4 ARHGAP31 APOE AIFM1

Column: MDC3-11-1163-s001.pdf-2-ASNS
Genes (30): DDB1 CDT1 CHST14 ATXN2 ATG5 CLTC DEGS1 COQ9 ATP6V1A BBS4 CTSD CLCNKB C2CD3 ATP1A3 CHD3 CYFIP2 COL18A1 BRAT1 CDH2 BCL11B CC2D2A CNTNAP2 COL6A3 DARS1 CSPP1 CEP19 CACNA1A CCDC88A CAMK2B CPS1

Column: MDC3-11-1163-s001.pdf-2-ASPA
Genes (32): CRADD FERRY3 DARS2 COL27A1 BBS5 CTSF CSTB CHSY1 COLEC10 CAMK2G CACNA1B BCOR B4GALNT1 DDC CYP1B1 COA3 BRCA1 CELF2 ATP2A1 DENND5A ATG7 CDK10 CHD4 CLDN11 C2orf69 CEP290 ATXN3 ATP6V1B1 CCBE1 COX10 CCDC88C CNBP

Column: MDC3-11-1163-s001.pdf-2-ASPH
Genes (32): COLEC11 CDK13 BBS7 COX15 C12orf57 COL2A1 CHD7 DEPDC5 DBT RMP64 CACNA1C ATP2A2 CRBN BCORL1 CEP41 CUL3 CAMTA1 CNGB3 CCNK ATP6V1B2 CIC COASY B4GALT1 BRCA2 ATXN7 CTBP1 CYP27A1 VPS50 CENPE ATIC CLIC2 DDHD2

Column: MDC3-11-1163-s001.pdf-2-ASPM
Genes (32): DCAF17 CUL4B ATL1 BRF1 CIT B4GALT7 CREBBP CDK19 CHD8 CENPF MTRFR CNKSR2 CCDC174 CEP57 DGUOK COL3A1 COG1 BBS9 DDOST BCS1L CANT1 COLGALT1 ATP2B3 AUH CD40LG CACNA1D CLN3 COX4I1 ATP7A CTCF CYP2U1 CPLANE1

Column: MDC3-11-1163-s001.pdf-2-ASS1
Genes (32): COG4 ATP5F1D CUX1 CEP63 CARS1 BIN1 DCC DHCR24 AUTS2 CPAP B9D1 CRIPT DDR2 COL4A1 GON7 BRPF1 ATL3 CD96 ATP8A2 CYP7B1 COMT CCDC22 COX5A CACNA1E CDK5RAP2 CNNM2 ERMARD CTDP1 BCAP31 CKAP2L CLN5 CHI3L1

Column: MDC3-11-1163-s001.pdf-2-ASXL1
Genes (32): ATM CDK6 COL4A2 COX6B1 BLM ATP5F1E DCDC2 CRLF1 CEP85L COG5 CNOT1 CLN6 BRWD3 D2HGDH COPB1 AVPR2 CCDC32 CENPT DHCR7 TRAPPC14 CHKB KNL1 ATPAF2 DDX11 CUX2 BBIP1 CLCN3 SVBP BCAS3 CACNA1G CTH CDC42

Column: MDC3-11-1163-s001.pdf-2-ASXL2
Genes (32): CLN8 CRYAA CTLA4 CEP120 BCKDHA CNOT2 CHM CASK CFAP418 ATP5MC3 CACNA2D2 BSCL2 CDK8 CWC27 COG6 COX8A DAB1 COPB2 CDC45 CLCN4 VPS35L DHDDS CERS1 ATN1 ATR BBS1 DCHS1 CCDC28B B3GALNT2 CERT1 BMP4 DDX3X

Column: MDC3-11-1163-s001.pdf-2-ASXL3
Genes (32): BCKDHB COQ2 ATRX NDUFAF8 CWF19L1 CNOT3 ATP6AP1 COG7 B3GALT6 ATP13A2 CLCN6 CDCA7 CDKL5 CHMP1A BMPER COL4A5 DDX59 CHAMP1 BSND CACNG2 CEP135 CEP83 CSF1R DHFR DCPS CLP1 CTNNA2 DAG1 C9orf72 CBL CPA6 BBS10

Column: MDC3-11-1163-s001.pdf-2-ATAD3A
Genes (32): CDH11 BCKDK DHPS DCTN1 TKFC STEEP1 CSNK2A1 CPE ATXN1 CEP152 BBS12 CTNNB1 CDKN1C B3GLCT CBS BPTF ATP6AP2 CALM1 CCDC47 ATP1A1 BTD COL6A1 CHRDL1 COG8 CLCN7 CA2 CHD1 DDX6 COQ4 CLPB C19orf12 CNPY3

Column: MDC3-11-1163-s001.pdf-2-ATCAY
Genes (32): CLCNKA MICOS13 CSNK2B ATP6V0A2 CNTNAP1 ATXN10 B3GAT3 CDH15 BCL11A DALRD3 CEP164 CC2D1A CCDC78 COL6A2 ATP1A2 CAMK2A BBS2 CLPP DCX COL13A1 CYB5R3 CHRNA4 BRAF CDON CHD2 CPLX1 BUB1B DEAF1 CA8 CTSA COQ5 DHTKD1

Column: MDC3-11-1163-s001.pdf-3-DHX16
Genes (31): FKTN GEMIN4 GBA1 EXOC2 FTSJ1 GALK1 ELN EDNRB FBXO11 GABRA1 DLG3 GTF2H5 HAL ADGRV1 FARS2 GJB2 DPYSL5 GRIN2A GOSR2 FOXP1 BICRA DYNC1I2 ERCC3 HDC FAM20C FGF13 EIF2AK3 DOLK EXTL3 DNAJC19 EP300

Column: MDC3-11-1163-s001.pdf-3-DHX30
Genes (32): EXOC7 GEMIN5 TENT5A GPRASP2 EED HECW2 EPB41L1 EIF2B1 DONSON DRD3 FGF14 ELOVL4 FBXO31 EYA1 GOT2 GALNT2 HAX1 GJC2 FARSA DLG4 DYRK1A GTPBP2 FLNA GNB1 GABRA2 DNAJC21 MRM2 GRIN2B FOXP2 ERCC4 GLUD1 GBA2

Column: MDC3-11-1163-s001.pdf-3-DHX37
Genes (32): FARSB FGFR1 FUCA1 EIF2B2 HBB GNB2 DRD4 HELLS FAM50A DNAJC6 GRIN2D EBF3 DLL1 EXOC8 ERCC5 GFAP DPAGT1 GPAA1 GABRA5 GALT ELP2 FLNB FRAS1 GTPBP3 GPSM2 EZH2 FBXW11 GBE1 EEF1A2 GLUL EPG5 GK

Column: MDC3-11-1163-s001.pdf-3-DIAPH1
Genes (32): DNASE1 GLYCTK GUCY2D HEPACAM FREM2 FCGR2A DRD5 GABRB1 FASTKD2 FLVCR1 HCCS GPT2 FGFR2 GNB5 FCSK EFNB1 GFER GAMT EIF2B3 EXOSC1 DPF2 FANCA GPC3 FA2H ELP4 EPM2A GLB1 GCDH GRM1 ERCC6 EBP DLX5

Column: MDC3-11-1163-s001.pdf-3-DICER1
Genes (31): DNM1 EMC1 DMD GFM2 GMNN FAT4 FGFR3 GNE GLDC GABRB2 EIF2B4 GAN FADD GRM7 ERCC8 ECHS1 FCGR2B HCFC1 EPRS1 FANCB DPH1 FUS DSE FRMD4A FMN2 EXOSC2 GUSB GPC4 HEPHL1 GRIA2 GCH1

Column: MDC3-11-1163-s001.pdf-3-DIP2B
Genes (32): DPM1 EFTUD2 EXOSC3 GMPPA FRMPD4 GGT1 FH FBLN5 FUT8 EMC10 DMPK HCN1 GRIA3 GRN FAM111A GABRB3 EIF2B5 HERC1 ERLIN2 FCN3 GNPAT DNM1L FMR1 GATA1 ECM1 DSPP GLE1 ERBB2 HAAO GPC6 FANCC GCK

Column: MDC3-11-1163-s001.pdf-3-DIS3L2
Genes (32): EXOSC5 FDFT1 HYCC1 DNMT3A DMXL2 ESCO2 FNIP1 HACE1 GSS EMD GH1 GRIA4 GMPPB FRRS1L EIF2S3 EDA FANCD2 DPM2 DSTYK FBN1 GNPTAB GPI EGR2 FIBP GLI2 HCN2 ERBB3 HERC2 FZD4 GATA3 GABRG2 GCSH

Column: MDC3-11-1163-s001.pdf-3-DKC1
Genes (31): GRID2 FIG4 EHMT1 GSX2 GATA6 EXOSC9 G6PC3 DNMT3B GNAO1 GPR143 ERBB4 FAM149B1 EIF3F EDC3 GLI3 FANCI DNA2 GDAP2 FOLR1 FDX2 DPP6 EML1 HCN4 GAD1 FBN2 FTCD HESX1 ETHE1 DUOXA2 HADH GNPTG

Column: MDC3-11-1163-s001.pdf-3-DLAT
Genes (32): GALC DOCK3 GATAD2B EXT1 GLIS3 FBXL3 POMGNT2 EMX2 FITM2 FOXG1 HADHA FANCL ADGRG1 GRIK2 HDAC6 FTL GDF1 EIF2AK1 EIF4A3 HEXA EVC GNAQ DPYD ERCC1 GJA1 DNAI1 FGD1 EDEM3 TOGARAM1 DYM G6PD GNS

Column: MDC3-11-1163-s001.pdf-3-DLD
Genes (32): HFE GATM DNAJC12 FTO GDI1 FKRP FGF12 FAR1 HDAC8 FAM20A EDN1 GRIN1 GALE GJB1 DOCK6 FBXL4 ENTPD1 HADHB DPYS GTF2E2 DYNC1H1 GORAB GNAS GLS EIF2AK2 ERCC2 GPR88 FOXL2 EVC2 EXT2 GABBR2 EIF5A

Column: MDC3-11-1163-s001.pdf-4-HGSNAT
Genes (31): MID2 KATNB1 LNPK LARGE1 KCNJ6 IFNG IHH HOXA1 MMACHC MAF HMGA2 MFF HS2ST1 INTS1 KRT85 MCM8 IYD MAP2K1 LMNB1 KCNT2 MED23 LSM11 TMEM94 KIF4A HUWE1 MRPS28 MPDZ IRF8 MASP1 LIFR KMT2C

Column: MDC3-11-1163-s001.pdf-4-HHAT
Genes (31): KIF5A KCNK4 LARP7 MRPS34 KMT2D INTS8 MED25 HOXA13 MAFB MMADHC LMNB2 IFT140 KY MFN2 HYAL1 MINPP1 JAG1 MAP2K2 IRX5 MAST1 HS6ST2 MCOLN1 KCNA2 LSS NEXMIF MPI KCTD1 IKBKG LIG4 WASHC5 HMGB3

Column: MDC3-11-1163-s001.pdf-4-HIBCH
Genes (31): IKZF5 MSL3 KCNA4 MAP3K7 LONP1 LARS1 MED27 MAG MME KYNU MIPEP MCPH1 HOXD13 JAM3 KCTD7 HMGCL LINGO1 KIF5C KMT2E RUBCN INTU KCNK9 KIDINS220 IFT172 MPLKIP IARS1 MFRP ISCA2 MAT1A HSD17B10 LTBP1

Column: MDC3-11-1163-s001.pdf-4-HIST1H1E
Genes (30): MAGEL2 KDM1A KIF7 IL1RAPL1 HSD17B4 LINS1 L1CAM MDH1 HPD IFT27 MAPK1 INVS LRP2 LARS2 LYRM7 MMP21 KCNB1 KCNMA1 MSMO1 KIF11 HNF1B MEF2C MFSD2A KATNIP MPO KNSTRN IARS2 MATR3 KANK1 CRPPA

Column: MDC3-11-1163-s001.pdf-4-HIVEP2
Genes (31): MAGT1 KDM3B L2HGDH KIAA0753 KCNN3 MN1 LRP5 LAS1L KPTN MGAT2 MEGF10 LIPT2 MBD5 MSTO1 LYST MKKS KCNC3 MAPK8IP3 IFT52 KIF14 HSPA9 HNMT KANSL1 MPV17 ITCH IPO8 HPDL IBA57 IL6ST MECP2 KIT

Column: MDC3-11-1163-s001.pdf-4-HK1
Genes (30): ITGA7 MPZ IFT74 MEGF8 MBOAT7 IDH2 IMPA1 MTFMT WASHC4 KLC2 LZTFL1 HNRNPA1 MGME1 LBR HPRT1 MKS1 LRPPRC KCND3 KIF1A KARS1 LMAN2L KDM4B MNX1 MED12 HSPD1 KRAS IQSEC1 MAPRE2 LAGE3 MAN1B1

Column: MDC3-11-1163-s001.pdf-4-HLA-DQB1
Genes (31): HSPG2 KIF1C KDM5B MEIS2 IQSEC2 LAMA1 LZTR1 MLC1 HPS1 KAT5 MGP MED12L IGBP1 MTHFD1 MAPT HNRNPA2B1 MOCS1 IMPDH1 IDS LMBR1 MBTPS2 LRRC32 KLHL15 MAN2B1 MRAS ITGA8 LDHD BLTP1 KRIT1 KCNH1 KCNQ2

Column: MDC3-11-1163-s001.pdf-4-HLA-DRB1
Genes (31): HNRNPH2 IREB2 MLYCD KRT16 MAB21L2 IGF1 MRPL12 MIA3 KCNJ1 MTHFR MARCHF6 MCCC1 KCNQ3 LMBRD1 KAT6A HTR2A HPS6 MYORG KIF21A INPP5E LEPR MOCS2 NRROS MESD ITGB2 IDUA KLHL7 LAMA2 KDM5C MANBA MED13

Column: MDC3-11-1163-s001.pdf-4-HLCS
Genes (30): HNRNPK HTRA1 MACF1 IRF2BPL MED13L INPP5K IGF1R KCNQ5 LGI4 KMT2A MOGS KIF22 IER3IP1 MCCC2 METTL23 MMAA MTHFS MAOA KCNJ10 LRRK1 MICU1 KDM6A LAMB1 KRT25 LMBRD2 HR KIFBP KAT6B ITPR1 MRPS14

Column: MDC3-11-1163-s001.pdf-4-HMBS
Genes (31): MED17 INSR IRF6 MADD RIC1 LAMP2 MTM1 IVD MAP1B HNRNPU KIF2A LHX3 IFIH1 KRT5 MCM3AP KCNT1 MMAB KAT8 HRAS KDM6B METTL5 MORC2 HTT MARS2 KCNJ11 MRPS2 KMT2B MID1 LRRK2 LMNA IGF2

Column: MDC3-11-1163-s001.pdf-5-MTO1
Genes (32): NFIA PCDH12 NLGN3 NXN PET100 NCAPD3 PEX2 POLR3B NDUFA13 PARN PLOD1 PRODH NAGLU NR2F2 PHACTR1 NHP2 NOTCH3 PITRM1 NEFH PPP2R1A P4HTM POU3F4 NTRK1 MYO1H PI4KA PNPO NDUFAF6 PIGV PRKACB PIGK OPHN1 PDE3A

Column: MDC3-11-1163-s001.pdf-5-MTOR
Genes (32): PACS1 POU4F1 NOVA2 PLOD3 PRKAR1A NTRK2 PITX2 NDUFA2 NDUFB3 NAGS PIBF1 PHF21A PEX26 PLPBP PIGW OAT PET117 PPP2R5D POLR3GL NCAPG2 PCDH19 NFIB NEFL MYO5A PIGL ORAI1 PARS2 NRAS PNPT1 NHS PDE4D NLGN4X

Column: MDC3-11-1163-s001.pdf-5-MTR
Genes (32): PPIL1 PHF6 NEK1 PIGM POLR3K NDUFC2 COXFA4 PDGFB PACS2 PITX3 PPP3CA ORC1 OCLN MYRF PIEZO1 PLP1 PAX1 NIN PEX5 NRXN1 PCGF2 NCAPH NPC1 NUBPL PEX1 PRPH NFIX NALCN PIGY NLRP12 PRKAR1B POC1A

Column: MDC3-11-1163-s001.pdf-5-MTRR
Genes (32): NPC2 PMM2 PIGN PRPS1 PEX10 PLA2G6 NDUFA6 OSGEP MYSM1 PAFAH1B1 PHF8 NCDN NUP107 OCRL PAX2 PPT1 POGZ PIEZO2 POMGNT1 NLRP3 NANS NDUFS1 PIK3C2A NSD1 PCK1 NEMF NIPBL NFKB2 PRKCG PDGFRB PPM1D PEX6

Column: MDC3-11-1163-s001.pdf-5-MTX2
Genes (32): NKAP MYT1L PCLO PHGDH PMPCA NEU1 PEX7 NSDHL POMT1 NFS1 NARS1 PAH PIGA NDE1 NDUFS3 PRKD1 PIGO PIK3CA NDUFA8 PEX11B PPOX PQBP1 PRR12 PDHA1 ODC1 POLA1 NMNAT1 NPHP1 PLAA OTC PAX3 NUP133

Column: MDC3-11-1163-s001.pdf-5-MUT
Genes (32): PRSS12 NDUFS4 POMT2 PMPCB OTUD5 NPR2 PIK3CD PEX12 OFD1 PRDM8 PIGB NKX2-1 NARS2 NGF NDUFAF1 PRKDC NSF NEUROD2 PIGP PGAP1 PLAU PAX6 NUP188 PCNA NDN PHIP PDHB PAK1 PPP1CB NONO POLG NAA10

Column: MDC3-11-1163-s001.pdf-5-MVK
Genes (32): PEX13 PIGQ NKX2-5 NOP10 POP1 NSUN2 POLG2 OGDH NDUFS8 PIGC PPP1R12A PIK3R1 PRKRA PGAP2 OTUD6B PRDX1 PBX1 NGLY1 PAK3 NUP214 PRUNE1 PLCB3 NDP PCNT NF1 ASPNAT PMS2 NDUFAF2 PDHX PHKA2 NAA15 NPRL2

Column: MDC3-11-1163-s001.pdf-5-MYCN
Genes (32): PREPL NOS3 PCYT2 OGDHL PNKP POLR1C PGAP3 NPRL3 NF2 NDUFAF3 OTX2 PDP1 PSAP NDUFV1 PORCN PLCB4 NDST1 PEX14 NBEA NAA20 NKX2-6 PRMT7 NUP62 PIGF PPP1R15B PIGS PHKB NHEJ1 PAM16 NSUN3 PC PIK3R2

Column: MDC3-11-1163-s001.pdf-5-MYH3
Genes (32): PRICKLE1 PDCD1 PSAT1 PHKG2 NBN NT5C2 NDUFA1 PIGG PIGT PCCA PDSS1 NECAP1 POU1F1 NFASC PNP PLEKHG2 POLR2A PANK2 NR0B1 PPP1R21 PRNP PINK1 NUP85 NHLRC1 OGT NOTCH1 PEX16 OXCT1 NKX6-2 NDUFAF4 NACC1 PGK1

Column: MDC3-11-1163-s001.pdf-5-MYO15A
Genes (32): POLR3A NOTCH2 PISD NUS1 PEPD PHOX2B NFE2L2 PNPLA6 PGM3 NCAPD2 PPP2CA PARK7 PDE2A NDUFAF5 PIGU OPA1 OXR1 NHLRC2 NLGN1 PLK4 PSEN1 PRKACA PROC NAGA PIGH PCCB NR2F1 NTNG2 PEX19 NEDD4L POU3F3 NDUFA10

Column: MDC3-11-1163-s001.pdf-6-PSMB8
Genes (32): SOX3 RAC1 SLC6A20 SNAP29 SLITRK6 SGSH STT3A SQSTM1 RARB SLC12A2 RBP4 PTH SATB1 SDHB SCN2A SLC25A24 PURA SLC30A9 RNF113A CAPN15 SPG11 SHROOM4 SACS QDPR RRM2B STAG2 SLC3A1 RHD RORB SMARCE1 SETBP1 SLC19A3

Column: MDC3-11-1163-s001.pdf-6-PSMC3
Genes (32): RAC3 SON RNF125 PTH1R SATB2 RBPJ SALL1 SMC1A SLC1A1 QRICH1 SNCA SETD1A SOX4 SLC33A1 RP2 SLC6A3 STT3B SLC12A5 STAMBP SLC25A26 RARS1 SRCAP SMAD2 SEC61A1 RHOBTB2 SIAH1 RSPRY1 PUS1 SPART SH3BP2 SLC45A1 SCN3A

Column: MDC3-11-1163-s001.pdf-6-PSMD12
Genes (32): RNF2 SLC12A6 SMC3 SLC46A1 SH3PXD2B PUS3 SLC6A8 RARS2 SRD5A3 SETD1B SCN4A SPINK5 SLC35A1 RIN2 RSRC1 STARD7 SOX5 SIK1 STUB1 RAD21 SAMD12 SMAD4 RAB11B SLC1A2 SOS1 PTPN11 SELENBP1 SBDS RC3H1 SLC25A4 SNCB RPGRIP1L

Column: MDC3-11-1163-s001.pdf-6-PSPH
Genes (32): SLC4A4 STAT1 PUS7 SCN8A SPOP SLC6A9 SRP54 SBF1 SHANK2 SLC35A2 COA7 SNIP1 SETD2 SLC25A42 SMG8 SLC13A5 RNF213 SAMD9 PTPN22 RTEL1 RIPK4 STX16 RAB18 SOS2 RPIA SOX6 SLC1A4 SIK3 RBBP8 SMARCA2 RCBTB1 RAD50

Column: MDC3-11-1163-s001.pdf-6-PTCH1
Genes (31): SLC25A46 RIT1 RTN4IP1 SEMA3E SLC5A5 RBL2 STX1B RAD51 SAMHD1 SC5D SMARCA4 SCO2 RAB23 STAT2 SMOC1 SLC16A1 SPR SOX9 SHANK3 SLC35A3 SOST NECTIN1 SRPX2 SIL1 SLC7A7 RECQL4 PTPN23 RNF220 SLC20A2 RPL10 SETD5

Column: MDC3-11-1163-s001.pdf-6-PTCH2
Genes (32): SCAPER SLC26A4 SHH RAB27A SF3B4 SMPD1 SSR4 SPTAN1 SPAST RLIM RTN4R SOX10 SLC5A6 SLC35C1 SLC25A1 RNPC3 RELN SIN3A RBM10 SMARCAL1 RPL21 SCUBE3 STX3 SAR1B CAVIN1 NECTIN4 SLC7A9 STAT3 RAF1 SLC16A2 SEMA6B SNRPB

Column: MDC3-11-1163-s001.pdf-6-PTCHD1
Genes (31): RPS19 AFG2A SLC29A3 SPTBN1 SOX11 PYCR1 RMND1 RBM12 SIX3 ST3GAL3 SLC17A5 RAB33B SFXN4 SMPD4 SMARCB1 SLC5A7 REN SLC36A2 PTRH2 SCYL1 STXBP1 SLC9A6 STIL SHMT2 SARDH SCARF2 SELENON SLC25A12 RTTN SNRPN RAI1

Column: MDC3-11-1163-s001.pdf-6-PTDSS1
Genes (30): SMARCC2 SHOC2 SUCLA2 SLC9A7 ST3GAL5 SCN11A RPS23 SMS RBM28 SLC17A8 SLC38A8 ROGDI SLC25A13 RERE SKI PYCR2 RAB39B STRA6 SOX17 SLC2A1 SGCG SNX14 SEPSECS RUNX2 SLC6A1 AFG2B SPTBN2 RALA SDCCAG8 PTS

Column: MDC3-11-1163-s001.pdf-6-PTEN
Genes (32): SOX18 ROR2 RAB3GAP1 SLC6A17 RPS28 RET SLC9A9 SNAI2 SLC10A7 PYGL SOBP SHOX STRADA SERAC1 SCN1A SLC25A15 SLC2A10 POMK RUSC2 SARS2 SUCLG1 RBM8A SPECC1L RNASEH1 SMARCD1 STAC3 SLC39A14 SDHA PUF60 SLC18A2 RALGAPA1 SPTBN4

Column: MDC3-11-1163-s001.pdf-6-PTF1A
Genes (31): SCN1B SLC12A1 SLC19A2 RANBP2 SLC39A8 SOD1 SGPL1 RYR1 STAG1 SASS6 SLC25A19 SHPK SPEN SUFU RAB3GAP2 SNAP25 RNASET2 PUM1 SLC6A19 SET RFT1 RORA SDHAF1 RBMX SPTLC1 SLITRK1 SMARCD2 SLC2A2 STS SOX2 RPS6KA3

Column: MDC3-11-1163-s001.pdf-7-SUMF1
Genes (29): USP7 TH TBC1D7 WBP11 TRPM6 TANC2 TMEM231 TSHR TOR1A TREX1 VMA21 TMTC3 UBIAD1 VPS37A TUBB2A WWOX WDR73 SYNJ1 TBX22 TKT ZSWIM6 ZC3H14 TDO2 ZNF142 YIPF5 TXN2 TFAP2B UMPS IFT54

Column: MDC3-11-1163-s001.pdf-7-SUOX
Genes (28): TANGO2 TUBB2B SYP TRIM37 VPS11 WDR81 TSPAN7 TMX2 TDP2 TLK2 TFE3 ZNF148 UBR1 ZC4H2 TRAF7 TRPS1 UNC45A XK TP53 WDFY3 TBX3 TMEM237 THG1L VPS41 TYMP USP9X YME1L1 TBCD

Column: MDC3-11-1163-s001.pdf-7-SUPT16H
Genes (28): XPA TP53RK THOC2 WFS1 TRIM8 TBX4 TECPR2 ZPR1 TMEM240 ZDHHC9 TNFRSF11B TRAIP TLR3 UBR7 UNC80 TTC19 WDR19 VPS4A TBCE VAMP2 SYT1 VPS13A TRPV3 TYR TFG YRDC TAOK1 TUBB3

Column: MDC3-11-1163-s001.pdf-7-SURF1
Genes (28): NSD2 TNIK TRRAP XPR1 TBCK TBX5 TUBB4A YWHAG SZT2 TRIO LYSET TP63 VAPB VPS51 UBA1 TM4SF20 VPS13B UPB1 ZNF292 WDR26 UBTF ZEB2 THOC6 TG TRAK1 TARDBP IFT56 TECR

Column: MDC3-11-1163-s001.pdf-7-SUV420H1
Genes (28): TPI1 TSC1 VPS53 YY1 TCF12 TRIP12 TAC3 XRCC4 UPF3B TMEM260 TGDS VARS1 TNPO2 TMCO1 VPS13C TBK1 WIPI2 SKIC3 TUBG1 WDR35 TASP1 ZNF407 UCHL1 UBA5 ZFP57 THRA TRAPPC11 TELO2

Column: MDC3-11-1163-s001.pdf-7-SUZ12
Genes (28): YY1AP1 TRIP13 VRK1 TNR ZFYVE26 VPS13D TGFB1 XYLT1 TACO1 TMEM106B THRB TCF20 TPK1 TUBGCP2 UBAP1 WLS ZNF462 UQCRC2 WDR37 RXYLT1 TENM3 TBL1XR1 TRAPPC12 TTC5 UFC1 VARS2 TSC2 TAT

Column: MDC3-11-1163-s001.pdf-7-SYN1
Genes (28): TNRC6B TSEN15 ZIC2 WDR4 TTC8 TCF4 TBP YAP1 TRAPPC2L TUBGCP6 TMEM63A TIMM50 VAX1 TAF1 TERT TMEM107 VPS16 TPM3 ZNF699 VWA3B TRIT1 TGFB2 UQCRFS1 UBE2A WNT1 TBC1D20 ZBTB11 UFM1

Column: MDC3-11-1163-s001.pdf-7-SYN2
Genes (28): TGFBR1 ZMIZ1 VHL TET2 TMEM216 TTI2 TAF13 WAC WNT10B TUSC3 TBR1 ZBTB18 VPS33A TBC1D23 TSEN54 TMEM67 TIMM8A UQCRQ WDR45 TRAPPC4 TCN2 YARS1 TOE1 UGDH TPO UBE3A TRMT1 ZNF711

Column: MDC3-11-1163-s001.pdf-7-SYNE1
Genes (28): TPP2 WDR45B TRMT10A TGFBR2 VPS33B UROC1 TIMMDC1 TRAPPC6B TONSL TMEM218 TBC1D24 TSFM TUBA1A WARS2 TWIST1 UBE3B WNT5A ZMYM2 TBX1 TAF2 ZNFX1 MYMK YEATS2 ZBTB20 VIPAS39 TET3 UGP2 TCOF1

Column: MDC3-11-1163-s001.pdf-7-SYNGAP1
Genes (28): TRAPPC9 TBC1D2B TINF2 UGT1A1 TWIST2 TPRKB WDR62 VPS35 ZBTB24 TCTN3 TSHB TFAP2A TAF6 TBX2 WT1 TMLHE TMEM222 USP27X TRNT1 TUBB TGM6 VLDLR WASF1 YIF1B ZNHIT3 ZMYND11 UBE4A TOP3A
